Paper: PMC12721884 (part 1 of 2)
Source: Rummagene, which extracts columns of genes from supplementary tables. Genes are given as human symbols even where the study used another organism, and not in the table's order.

Column: jci-136-194395-s122.xlsx-Culture_1_in_vivo_screen_rep_1-id; jci-136-194395-s122.xlsx-Culture_1_in_vivo_screen_rep_2-id; jci-136-194395-s122.xlsx-Culture_2_in_vivo_screen_rep_1-id; jci-136-194395-s122.xlsx-Culture_2_in_vivo_screen_rep_2-id; jci-136-194395-s122.xlsx-Culture_3_in_vivo_screen_rep_1-id; and 7 more
Genes (197): ABCA7, ABLIM2, ACSM3, ACVR1B, ACVR2A, ADAMTS20, ADGRB3, ADH1A, APOB, ARHGEF4, ARID1A, ARID1B, ARID2, ASXL1, ATM, ATP10A, ATXN1, AXIN1, BCLAF1, BICRA, BRCA1, BRCA2, BUB1B, C2CD3, C4orf50, CACNA2D1, CALD1, CC2D2A, CD86, CDC27, CDH10, CDH13, CELSR3, CHD4, CNTN5, COL14A1, COL5A1, CSMD1, CSMD3, CST1, CTNNA2, CYFIP1, DACH2, DCHS1, DCSTAMP, DISP2, DLC1, DLEC1, DLG3, DMD, DNAH11, DNAH5, DNAH7, DOCK2, DOCK3, DPP6, EEF2, EGFLAM, ELN, EP300, EPC1, EPCAM, ESCO2, EVPL, F8, FANCC, FANCG, FANCM, FAT3, FAT4, FBLN2, FBN2, FBXW7, FLG, FMN2, FMNL3, FSIP2, GATA6, GCNT1, GCNT3, GLI3, GRIA3, GUCY1A2, HINFP, HIVEP1, HMCN1, IL2RG, IRF6, ITGAE, ITPR3, KALRN, KBTBD11, KDM6A, KLHDC4, KMT2C, KMT2D, LAMA1, LRFN5, LRP1B, LRRN3, LRRTM4, MACF1, MAGEA6, MAP2K4, MARK2, MINAR1, MLH1, MSH2, MSH4, MSH6, MTUS2, MYCBP2, MYH2, MYO7B, NALCN, NBEA, NEB, NF2, NRG2, NRXN1, NUP210L, OBSCN, OR10R2, OR1N2, OVCH1, PABPC1, PALB2, PBRM1, PCDH15, PCDH17, PCDH18, PCLO, PDZRN3, PEG3, PLXNB2, PMS2, POLN, POLQ, PPP1R3A, PRICKLE1, PRKCG, RAD54L, RASSF6, RBM10, RNF213, RNF43, ROBO1, ROBO2, RP1L1, RPA1, RYR1, RYR2, RYR3, SACS, SCN5A, SDK2, SEMA5B, SEPHS2, SETD2, SIN3B, SLC1A6, SLC6A15, SLIT2, SLITRK5, SMAD3, SMAD4, SMARCA2, SMARCA4, SMG1, SORCS1, SPI1, SPTA1, SPTB, ST6GAL2, STK11, SYNE1, TBX18, TET2, TGFBR1, TGFBR2, TLE4, TNR, TP53, TP53BP2, TPO, TRIM42, TTN, UGDH, UNC13C, USP10, WWP2, ZAN, ZFHX4, ZIM2, ZNF536, ZNF638, ZNF804A

Column: jci-136-194395-s124.xlsx-KPTN_vs_KPT_tumor_UP-Unnamed_0
Genes (631): ABCA12, ABCB1, ABCC1, ACTN4, ADAM12, ADAM19, ADAMTS1, ADAMTS12, ADAMTS5, ADAMTS6, ADGRL4, ADM, ADPRH, AIF1L, AJUBA, AKAP12, AKT1S1, ALCAM, AMIGO2, AMOTL2, AMTN, AMZ1, ANGPTL4, ANKRD1, ANKRD37, ANKRD65, ANLN, ANOS1, ANTXR1, AP1S2, APBB1IP, APCDD1, APCDD1L, APCS, APOE, APOLD1, ARHGAP11A, ARHGAP22, ARHGAP23, ARHGAP29, ARHGAP39, ARHGDIB, ARK2C, ARL4C, ARL4D, ASAP1, ASPM, ATAD2, ATG9B, ATOH8, AURKB, AURKC, AXL, B4GALNT2, BBC3, BCAM, BDNF, BEAN1, BGN, BICC1, BICRA, BIRC5, BMPR1B, BNC1, BNIP3, C1QTNF6, C2CD4A, C2CD4B, C8orf48, CA12, CA9, CACNG6, CACNG8, CALB1, CALCB, CALD1, CAMK4, CAPN12, CBX2, CCBE1, CCDC152, CCDC181, CCDC183, CCDC3, CCDC8, CCL21, CCN1, CCN2, CCNA2, CCNJL, CD109, CD163L1, CD22, CD274, CD79A, CD96, CDC20, CDC42EP3, CDH4, CDHR1, CDK6, CDKN3, CEACAM19, CEACAM7, CENPA, CENPE, CENPF, CENPH, CENPK, CERCAM, CFH, CFHR1, CGB1, CGB2, CGB5, CGB7, CGB8, CHST11, CHST2, CHST9, CITED4, CKAP2L, CLCA2, CLDN14, CLDN2, CLDN6, CLDN9, CLMB, CLMP, CNTN1, COL12A1, COL18A1, COL1A1, COL4A1, COL4A2, COL4A5, COL4A6, COL5A1, COL7A1, COL8A1, CPNE7, CPS1, CRABP2, CRCT1, CRISP3, CRLF1, CRP, CSPG4, CSRP2, CTPS1, CTXN1, CXCL1, CXCR4, CYP27A1, DACT2, DAW1, DBN1, DBNDD1, DDIT4, DEPDC1, DEPDC1B, DHX34, DIAPH3, DLC1, DLGAP5, DLL1, DMKN, DMPK, DMWD, DNAAF3, DOCK11, DOCK4, DOK5, DPY19L3, DSC3, DSE, DSEL, DTNB, DUSP9, DYNC1I1, DYNLT2B, DYSF, E2F3, E2F7, EDN2, EFEMP1, EFNB3, EGFL7, EGLN3, EHD2, EIF3E, ELN, ENO2, EPHB2, EPPK1, ERF, ERP27, ETV4, EYA4, F3, FADS1, FADS2, FADS3, FAM131C, FASN, FAT2, FAT4, FBLN1, FBXO17, FEZ1, FGF14, FGF19, FHL3, FHOD3, FIBCD1, FJX1, FLNA, FLNC, FLRT2, FMNL1, FOXC2, FOXD1, FOXL1, FPGS, FRMD3, FRMD6, FSCN1, FST, FUT1, FUT9, FZD8, GADD45B, GALNT18, GARRE1, GAS6, GDF15, GGT5, GJA1, GJC1, GLDC, GLI2, GLIS2, GPC4, GPI, GPR15LG, GPR161, GPR68, GPSM1, GRAMD1A, GSDMC, GSTM2, GSTM4, H2AX, H2BC3, HAS3, HAVCR1, HEPHL1, HES2, HHIP, HIF3A, HILPDA, HMGA1, HMGA2, HMGB3, HOMER3, HOXB8, HOXB9, HPN, HS3ST2, HS3ST5, HS6ST2, HSD17B14, HTR3A, ID3, IFITM10, IGDCC4, IGF2, IGFBP2, IGFBP7, IGFL1, IGFL3, IL11, IL33R, IL36RN, IL6, IMPDH1, INAFM1, INHBA, INKA1, INS-IGF2, INSIG1, IRS2, ITGA4, ITGA5, KCNJ15, KCNJ16, KCNQ5, KCTD11, KCTD16, KDELR1, KIAA1549L, KIF23, KIFC3, KIRREL1, KIRREL3, KISS1, KLC3, KRT5, KRT7, KRT80, KRTAP2-1, KRTAP2-2, KRTAP2-3, KRTAP2-4, L1CAM, LAMA5, LAMB1, LAPTM5, LGALS1, LGI4, LHB, LIG1, LIMS1, LIMS3, LIPE, LIPG, LOX, LOXL1, LOXL2, LPCAT1, LPXN, LRMDA, LRP12, LRP4, LRP8, LRRC8C, LRRN1, LTBP2, LYLDT1, LYPD1, MACF1, MAD2L1, MAGED4, MAGED4B, MALL, MAMDC2, MAP3K10, MAP9, MAPK10, MAPK12, MARCHF4, MARK4, MATN3, MCAM, MDGA1, ME1, MEGF6, MEGF8, MELK, MEST, MEX3A, MEX3D, MFAP5, MGAT5B, MICALL1, MKI67, MMP2, MN1, MNS1, MRC2, MSC, MTCL1, MUC6, MYADM, MYBL1, MYBL2, MYH9, MYOM1, NAT14, NAT8, NCALD, NCAM1, NCAPG, NCS1, NDST1, NEFL, NEGR1, NETO2, NGF, NIPAL4, NPBWR1, NPPB, NPY1R, NR2F1, NRG1, NT5DC2, NUAK1, NUAK2, NUDCD1, NUDT19, NUF2, NXN, NXPH4, ODC1, ORAI2, PADI1, PADI3, PALMD, PBK, PCDHB10, PCDHB12, PCDHB4, PCDHB5, PCDHB7, PCED1B, PCSK1N, PDCD1LG2, PDE10A, PDE6B, PDGFB, PDGFRA, PDK1, PEG10, PGBD1, PGBD5, PHF19, PHLDA1, PHYHIPL, PIEZO1, PIM1, PIMREG, PKMYT1, PLAT, PLCXD3, PLEC, PLEKHF1, PLEKHG2, PLEKHG5, PLK1, PLOD2, PLSCR3, PLTP, PLXNA1, PLXND1, POLR1G, POLR3G, PPARD, PPFIA2, PPP1R13L, PPP1R14A, PPP1R18, PPP1R3G, PPP2R2B, PPP4R4, PRKCQ, PRKX, PRPF31, PRPH, PRR11, PRR36, PRR7, PSG4, PTHLH, PTOV1, PTPN13, PTPRQ, PTPRS, PTX3, PUS7, PVR, QPCTL, RAC3, RASGRF2, RASGRP1, RASSF2, RBP1, RECQL4, RFLNB, RFTN1, RHAG, RHOBTB3, RIMS1, RIN3, RIPOR1, RNASE7, RNF217, RTL8B, RUNDC3B, RUSC2, RXFP2, S100A2, S1PR5, SACS, SAMD11, SAMD4A, SAMD5, SAPCD2, SCD, SCGB1A1, SCN5A, SDK1, SEMA3F, SERPINE1, SERPINE2, SETBP1, SH2B2, SH2D5, SHANK3, SHC2, SHC3, SIRPA, SIRPB1, SKA1, SLC19A1, SLC20A1, SLC26A2, SLC29A4, SLC2A1, SLC2A5, SLC35F3, SLC38A1, SLC38A5, SLC39A8, SLC46A1, SLC4A3, SLC6A8, SLC7A2, SLC7A5, SLC7A6, SLCO1B3, SLCO2A1, SLITRK6, SMAD4, SMTN, SNAI2, SNAP25, SNCA, SOCS3, SOD3, SP5, SPHK1, SPHK2, SPOCK1, SPP1, SPRED3, SQLE, SRGN, SRM, SRPX, SRPX2, SSC4D, ST8SIA3, STAC, STC1, STC2, STMN1, STX2, SULT2B1, SUSD2, SVEP1, SYT1, TANC2, TBCEL, TCF7L1, TDRP, TEAD2, TENM2, TFF3, TFPI2, TGFB1, TGFB1I1, TGM2, THBS1, THBS2, THSD7A, THY1, TM4SF18, TMEM132A, TMEM158, TMEM200A, TMEM200B, TMEM40, TMEM47, TMEM64, TMEM86A, TMSB15A, TNC, TNFRSF19, TNFSF9, TNNT1, TNS1, TNS4, TOMM40, TOX, TP63, TRABD2B, TRIB3, TRIM28, TRIP13, TRPV6, TUBB3, TUBB6, TYMS, UBASH3B, UBE2S, UCN2, UGT3A1, UPK2, VASP, VCAN, VEGFC, VGLL3, VLDLR, VNN2, VPS37D, VWDE, WDR62, WNT7B, WTIP, ZBTB45, ZNF177, ZNF385D, ZNF503, ZNF559, ZNF559-ZNF177, ZNF580, ZNF581, ZNF628, ZNF853, ZNF865, ZYX

Column: jci-136-194395-s124.xlsx-KPTN_vs_KPT_tumor_DOWN-Unnamed_0
Genes (433): A1CF, A2M, AADAC, ACE, ACE2, ACKR4, ACMSD, ACOT4, ACOX2, ACSM3, ACTA1, ACTC1, ADAM28, ADH4, ADH6, ADTRP, AKR7A3, AKR7L, ALKAL1, ALOX5AP, AMIGO1, ANKRD29, ANKRD40CL, AOC1, APOA1, APOA4, APOB, APOBEC1, APOBEC3D, APOH, APOL3, AQP7, ARHGAP24, ARHGEF37, ARHGEF38, ARPC1A, ARRDC4, ARSL, ATF7IP2, ATP10B, ATP13A4, ATP2A1, ATP6V1B1, ATP6V1C2, ATP9A, AVIL, AXDND1, AZGP1, B3GNT6, BCO1, BIRC3, BLNK, BMX, BST2, BTBD16, BTC, BTN3A1, BTN3A2, BTN3A3, BTNL3, BTNL8, C1QTNF12, C1orf21, C4BPA, CA7, CALHM1, CAPN13, CAPN9, CARD16, CASP1, CAVIN4, CCDC159, CCDC170, CCDC190, CCL24, CCL26, CCL5, CD300LF, CD79B, CDCA7, CDH16, CDH17, CDH19, CDHR5, CENPVL1, CENPVL2, CFAP276, CFAP73, CIBAR2, CIDEB, CIDEC, CIMIP2B, CLCA1, CLCN3, CLRN3, CNPY4, CNTFR, COL17A1, COL6A1, COL6A2, COL9A2, COPS6, CP, CPA2, CPE, CPQ, CPVL, CREB3L3, CSAG3, CST3, CTSB, CTSE, CTSF, CXCR3, CXXC4, CYP2B6, CYP2C18, CYP2C19, CYP2J2, CYP3A4, CYP3A5, CYP3A7, CYP3A7-CYP3A51P, CYP4F11, CYRIA, CYTIP, DDX60, DES, DIRAS3, DISP1, DNAI3, DNASE1, DPP4, DPT, DRC12, DRC9, ECM1, EFHC2, ELAPOR1, ENPP1, ENTPD5, ENTPD8, ERV3-1, ETFDH, EXOC3L4, F5, FAR2, FAXDC2, FBXO16, FFAR3, FFAR4, FGD2, FMO4, FMO5, FMOD, GABRE, GABRP, GALNT5, GAMT, GBA3, GBP4, GC, GDPD3, GFI1B, GIGYF1, GJA9, GJB2, GLOD5, GNG13, GPA33, GPR176, GRAMD1C, GRIK1, GRP, GSDMB, GSN, GSPT2, H2AC6, HCK, HENMT1, HEPACAM2, HERC5, HFE, HGD, HLA-A, HLA-B, HLA-C, HLA-DMA, HLA-DQA1, HLA-DQA2, HLA-F, HLA-G, HMGCS2, HPGD, HPGDS, HTR3C, HTR3E, HYAL4, ICAM2, IDNK, IFI6, IFIT1, IFIT2, IGFALS, IL17RB, IL18R1, IL2RG, INPP5D, INSC, IRAG2, ISG20, ITGAM, ITIH1, ITLN1, ITLN2, KCNK10, KIT, KLB, KLC4, KLK1, KLK7, KPNA7, KRT2, KRT20, LAMTOR4, LEFTY1, LMO2, LRRC31, LRRC66, LSAMP, LYPD2, M1AP, MAJIN, MAOA, MAP2K6, MCOLN3, MEPCE, METTL27, MGAM, MGAM2, MGMT, MIA, MIA2, MMP12, MMP9, MOGAT2, MRAP2, MSRB2, MT1G, MTARC2, MUC13, MVB12B, MYBPC1, MYH1, MYH2, MYH3, MYH4, NAALADL1, NCF1, NCF4, NCK1, NF2, NHERF4, NOD2, NOXO1, NPY4R, NPY4R2, NQO1, NWD1, OASL, OLFM4, P2RX4, PADI2, PARM1, PBLD, PCOLCE2, PDK3, PDK4, PGC, PI3, PILRB, PIWIL2, PLA1A, PLA2G10, PLA2G4A, PLAAT2, PLAAT4, PLCB2, PLCG2, PLD1, PLEK, PLEKHG7, PMP22, PON3, POP7, POU2AF2, PPP1R1B, PPP1R35, PPP1R36, PRAP1, PRB1, PSAPL1, PSMB9, PTGIS, PTPN7, PTPRN2, RAB7B, RARRES1, RASAL1, RASL11B, RBP2, RDH5, REP15, RGS13, RHOV, RIBC1, RIPOR2, RNASE1, RNASE6, RP1L1, RSAD2, RTP4, RUNX3, RYR1, SAMD9L, SCGB2A1, SCRG1, SDR16C5, SEC16B, SECTM1, SELENBP1, SELL, SELPLG, SERPINA1, SERPINA4, SERPINB3, SERPINB7, SFRP5, SFTPA2, SH2D6, SH2D7, SI, SLC10A7, SLC13A5, SLC17A4, SLC2A2, SLC52A1, SLC5A1, SLC5A9, SLC60A1, SLC6A12, SLC6A20, SLC7A9, SLC9A3, SLPI, SMIM24, SMIM31, SMLR1, SORCS2, SOSTDC1, SPART, SPATA18, SPIB, SPINK4, SPMIP6, SPON2, STEAP1, STMND1, STXBP6, SULT1C3, SYTL2, SYTL4, SYTL5, TAS1R3, TBX15, TCN1, TCN2, TENT5C, TFCP2L1, TIMP1, TLR5, TM4SF5, TM6SF2, TMCC3, TMEM116, TMEM144, TMEM176A, TMEM176B, TMEM220, TMEM253, TMEM37, TMEM45A, TMEM80, TMEM82, TMPRSS3, TMPRSS6, TMT1B, TPPP3, TPRG1, TPSG1, TRANK1, TRAPPC14, TREH, TRIM4, TRIM9, TRPM5, TSC22D3, TTR, TUBA8, TXNIP, UBA7, UBD, UCN3, UCP2, UGT2B17, VCAM1, VILL, VWA3A, VWA3B, WIPF1, WNT2, XAF1, ZCWPW1, ZG16, ZKSCAN1, ZNF3, ZNF394, ZNF440, ZNF789, ZNF83, ZNF93, ZSCAN4, ZSWIM5

Column: jci-136-194395-s124.xlsx-KPTN_vs_KPT_organoid_UP-Unnamed_0
Genes (846): ABCA10, ABCB1, ABCG1, ABI3BP, ABL2, ABTB3, ACKR4, ACSM3, ACTBL2, ADAM32, ADCY4, ADCY7, ADGRF1, ADGRF4, ADH1C, ADHFE1, ADM, ADM2, ADPRH, ADRB1, ADRB2, AGT, AHR, AJUBA, AK5, AK8, ALDH1A3, ALDH1L2, ALDH3B1, ALDH3B2, ALDH8A1, ALOX5, ALOXE3, ALS2CL, AMIGO2, AMY2B, ANKAR, ANKK1, ANKRD1, ANKRD24, ANKRD29, ANKRD31, ANKRD33B, ANKRD36C, ANKRD6, ANTXR1, ANXA1, ANXA3, AOC2, AOC3, APBB1IP, APCDD1, APOE, APOL6, AREG, ARHGAP23, ARHGAP24, ARHGAP40, ARMH1, ARSG, ARSJ, ASNS, ATP10B, ATP13A4, AVIL, AXL, BAAT, BBC3, BCAM, BCAS4, BDKRB2, BDNF, BEAN1, BEND7, BEST1, BEX1, BEX2, BEX4, BICC1, BMF, BMP2, BMP6, BMPR1B, BNIP5, BNIPL, C15orf62, C19orf18, C19orf73, C1QTNF12, C1S, C2, C20orf204, C2orf92, C3, C5, C5AR1, C6, C6orf15, C7, C8orf88, CACNA1F, CACNG4, CACNG6, CALCA, CAPN3, CAPN9, CAPS, CARD9, CASS4, CAV1, CAV2, CAVIN2, CBS, CCBE1, CCDC13, CCDC152, CCDC154, CCDC169, CCDC169-SOHLH2, CCDC180, CCDC30, CCL20, CCN1, CCND2, CCPG1, CD22, CD274, CDK14, CDKN2B, CDNF, CDX2, CEACAM19, CEBPB, CEBPG, CELF4, CELF6, CELSR1, CERS4, CFAP221, CFAP300, CFAP43, CFAP53, CFAP57, CFAP69, CFAP70, CFAP91, CFH, CFI, CHAC1, CHN1, CHRM4, CHST11, CIMAP1B, CLCN1, CLDN9, CLGN, CLIC5, CLIP3, CMYA5, COL11A2, COL12A1, COL4A1, COL4A2, COL4A3, COL4A4, COL4A5, COL4A6, COL7A1, COX6B2, COXFA4L2, CP, CPA4, CPE, CPLANE1, CPNE7, CPS1, CRACDL, CREB5, CREBRF, CSF1, CSF1R, CSPG4, CST6, CSTA, CTH, CTSF, CUBN, CYBRD1, CYP1B1, CYP27A1, CYP2B6, CYP2C18, CYP2C19, CYP2C8, CYP2C9, DCAF4L1, DCBLD2, DCST2, DDIT3, DEFB1, DHRS2, DHRS9, DKK1, DLC1, DMGDH, DNAAF11, DNAH11, DNAJC12, DOCK11, DOCK3, DPF3, DPY19L2, DPYD, DRC3, DSC3, DUOX1, DUSP10, DUSP5, DUSP8, DYSF, EBF4, EDN1, EFCAB13, EFCAB6, EFCC1, EFEMP1, EFNB3, EID3, ELOVL4, EMB, EPB41L4A, EPHB6, EREG, ERFE, ERICH5, ERP27, ERV3-1, F3, FAM131B, FAM161B, FAM167A, FAM171B, FAM194C, FAM20A, FAM228B, FAM241A, FAM47E, FAM78A, FAXC, FBLN1, FBLN2, FBLN7, FBXL2, FBXO25, FERMT2, FEZ1, FGD3, FGD6, FGF18, FGF19, FGF2, FIBCD1, FKBP10, FLNC, FLRT3, FLVCR2, FOLR1, FOXE1, FOXI1, FRAS1, FRMD3, FSIP2, FST, FSTL1, G0S2, GABRP, GABRR2, GADD45B, GARIN1A, GASK1B, GATA2, GCNA, GCNT4, GDF15, GEM, GFPT2, GJC2, GLDN, GLIPR1L2, GLRB, GNAI1, GNAL, GNG7, GPCPD1, GPR179, GPR83, GPRIN2, GPSM1, GRAMD2A, GRK3, GSDMC, GSTA1, GSTM2, GTF2IRD2, GTPBP2, GUCA1B, H2AC6, H2BC3, H4C5, H4C8, HAAO, HAPLN2, HAS2, HAVCR2, HCK, HCN4, HDAC5, HDAC9, HEG1, HEPACAM2, HES4, HHIP, HKDC1, HLA-DMB, HLA-DPA1, HLA-DPB1, HLF, HOMER3, HOXB2, HOXB3, HOXB4, HOXB5, HOXB6, HOXB7, HOXB9, HPX, HS3ST2, HSD17B3, HSF2BP, HSPA6, HSPB8, HSPBAP1, HTR1B, ICAM1, IDUA, IFFO1, IFIT2, IFRD1, IGDCC4, IGFBP1, IGFN1, IKZF2, IL11, IL11RA, IL18, IL20RB, IL33R, IL6R, IMPG2, INHBB, INHBE, IPCEF1, IRAG2, IRS2, ISL2, ITGB2, ITGBL1, ITLN1, ITPRID1, IYD, JDP2, JMY, KCNAB2, KCND1, KCNJ9, KCNK15, KCNQ5, KCNS3, KDR, KIF17, KIF1A, KIF21B, KIF26B, KIF5C, KIRREL2, KLB, KLC3, KLHDC1, KLHL24, KLHL5, KLK14, KLK5, KNDC1, KRT16, KRT17, KRT4, KRT80, KRT86, KRTAP2-3, LAMA4, LAMB3, LARP6, LAT2, LBH, LCA5, LCN2, LGALS12, LGI4, LMTK1, LONRF3, LOXL4, LRAT, LRIT3, LRRC2, LRRC31, LRRC37A3, LRRC39, LSMEM1, LSMEM2, LTB4R, LTBP2, LTK, LURAP1, LURAP1L, LVRN, LYL1, LYPD1, LYPD2, LYPD5, MACROH2A2, MAJIN, MAP1B, MAP1LC3A, MAP7D2, MAP9, MAPK10, MAPK8IP2, MATN3, MB21D2, MCAM, MCC, MCMDC2, MDK, MEF2B, MEI1, MEIS3, MERTK, MGLL, MGP, MIOX, MMP10, MMP24, MMP25, MMP28, MMP7, MORN4, MRC2, MROH7, MSRB3, MSTN, MTHFD2, MUC12, MUC2, MUC20, MUC21, MUC4, MUCL3, MXRA8, MYCL, MYH3, MYLK, MYO16, MYO5A, MYRFL, MYRIP, N4BP2L1, NABP1, NACAD, NALCN, NALF1, NATD1, NBEA, NCCRP1, NCF2, NDRG4, NEBL, NEGR1, NEXN, NGFR, NKAIN3, NLGN3, NME5, NMNAT2, NPHS1, NPPB, NR2F1, NR3C1, NR3C2, NRBP2, NRCAM, NRN1L, NRP1, NT5M, NTN4, NTS, NUPR1, NUTM2D, NWD2, ODAD4, OGT, ONECUT2, OTOP3, OTUD1, OVGP1, OXTR, P2RX6, PADI1, PAEP, PAPPA2, PARD6B, PCDHB5, PCED1B, PCK2, PDE4C, PDE6B, PDE9A, PDGFA, PDGFC, PHACTR3, PHKG1, PIEZO2, PILRA, PJVK, PLA2G4C, PLAAT2, PLAAT4, PLCH2, PLCXD3, PLEKHG4, PLGLB1, PLGLB2, PLPP4, PLSCR4, PNPLA7, POPDC2, POU2F2, PPIL6, PPM1E, PPM1M, PPP1R15A, PPP2R2B, PRAM1, PRDM8, PRICKLE1, PRKG2, PRNP, PROSER2, PRRT1, PRSS1, PRSS2, PRSS27, PRSS3, PRSS33, PSAT1, PSCA, PSD2, PSTPIP2, PTCH2, PTPN21, PTPRM, PTPRN2, PTPRS, PVR, PYGM, QRICH2, RAB37, RAB39B, RAD51AP2, RADX, RARB, RASD1, RASGEF1B, RASGRF2, RASGRP3, RASSF2, RASSF9, RBCK1, RBP1, RDH16, REM2, RERG, RGL1, RGS11, RGS2, RGS4, RHBDL1, RIMKLB, RIPOR2, RIPOR3, RND3, RNF112, ROBO3, RP1L1, RPS6KA5, RRAD, RRAGD, RSL24D1, RUNX2, SAA2, SAMD4A, SAMD5, SATB1, SAXO2, SAXO4, SCARF2, SCART1, SCEL, SCIN, SCN4A, SCN5A, SCTR, SELPLG, SEMA3A, SEMA3B, SEMA3C, SEMA4A, SERPINB2, SERPINB4, SERPINE2, SERPING1, SESN2, SETBP1, SFRP1, SH2D5, SH2D6, SH3BGR, SHC2, SHISA9, SHOC1, SIRT1, SLAMF7, SLC10A5, SLC13A3, SLC14A1, SLC16A14, SLC16A7, SLC16A8, SLC22A15, SLC22A17, SLC23A3, SLC28A3, SLC2A3, SLC34A2, SLC35F3, SLC38A3, SLC38A4, SLC3A1, SLC3A2, SLC43A3, SLC4A5, SLC5A2, SLC6A20, SLC6A3, SLC7A5, SLIT1, SLITRK6, SLPI, SMC1B, SMCO2, SMIM10L2A, SNAI2, SNCG, SNX32, SOCS2, SOHLH2, SORCS2, SOX6, SPACDR, SPATA17, SPATA31H1, SPATA6L, SPDYA, SPINK1, SPINK5, SPOCK1, SPOCK2, SPON1, SPTSSB, SSC4D, SSPN, ST3GAL6, STAC, STAG3, STC2, STEAP1, STEAP2, STEAP4, STKLD1, STOM, STRC, STX11, STX19, SUCNR1, SUSD2, SYBU, SYCE2, SYCP2L, SYDE1, SYNE1, SYT11, SYT15, SYT7, SYTL5, TACR3, TAS2R5, TBC1D9, TBCEL, TCAP, TCN1, TCP10L, TCP11L2, TCTN1, TDRD6, TEKT4, TERB1, TEX15, TEX22, TF, TFAP2A, TFPI, TGFB2, TGM2, THBS1, THBS4, THNSL2, THSD4, THSD7A, TLCD5, TLR9, TM4SF18, TM4SF4, TMEM132B, TMEM140, TMEM156, TMEM169, TMEM176A, TMEM176B, TMEM178A, TMEM225B, TMEM255A, TMEM267, TMEM47, TMEM59L, TMEM61, TMEM71, TMEM8B, TMIE, TMPRSS13, TNFAIP2, TNNC1, TNNT2, TNXB, TRABD2B, TRAF1, TRHDE, TRIB3, TRIM17, TRIM73, TRIM74, TRMT9B, TRPC1, TRPM5, TRPV6, TSPAN2, TTC21A, TTC28, TUBE1, TUSC1, TXK, UBAP1L, UCN, UGCG, UGT2B15, ULBP1, UNC13A, UNC5B, UPK2, UPK3B, USP44, VASN, VAV1, VCAN, VGLL1, VNN2, VPS37B, VSIR, VSTM2L, VSTM5, VWA3A, VWDE, VXN, WBP2NL, WFDC2, WNK4, WNT2B, WNT7B, WTIP, YARS1, YPEL1, ZBED2, ZBTB10, ZBTB20, ZC3H12C, ZDHHC11, ZEB1, ZFP69B, ZGLP1, ZKSCAN7, ZNF112, ZNF114, ZNF117, ZNF311, ZNF333, ZNF33B, ZNF382, ZNF391, ZNF415, ZNF441, ZNF454, ZNF469, ZNF493, ZNF528, ZNF529, ZNF540, ZNF559, ZNF573, ZNF594, ZNF662, ZNF674, ZNF711, ZNF717, ZNF737, ZNF83, ZNF853, ZPLD1, ZSCAN18

Column: jci-136-194395-s124.xlsx-KPTN_vs_KPT_organoid_DOWN-Unnamed_0
Genes (610): A4GNT, ABCB6, ABLIM2, ACAT1, ACAT2, ACLY, ACOT11, ACOT7, ACP5, ACSS2, ACTL8, ACY3, ADAM19, ADAMTS1, ADGRG5, ADORA1, ADRA2C, AGMAT, AGR2, ALDH3A1, ALDOC, AMBP, ANGPTL4, ANK1, ANKRD22, ANKRD40CL, ANKRD46, ANKS4B, ANLN, ANO7, AOC1, APLN, AQP2, ARAP3, ARHGAP11A, ARHGEF19, ARNT2, ARSI, ARTN, ASB4, ASB9, ASF1B, ASGR1, ATOX1, ATP2A3, ATP7B, AURKB, B3GNT4, BARX2, BEST4, BHLHA15, BIRC5, BMP7, BNIP3, BTNL8, BUB1, BUB1B, C11orf86, C2CD4A, C2CD4D, CA2, CA9, CABIN1, CACHD1, CACNA1E, CACNB4, CADM1, CALD1, CAVIN3, CBR3, CCDC167, CCL24, CCNB2, CCNF, CCR6, CD180, CD320, CD6, CD96, CD99, CDC20, CDC25A, CDC45, CDC6, CDCA3, CDCA5, CDH16, CDK2AP1, CDKN3, CEACAM1, CEMIP, CENPI, CENPM, CENPP, CEP55, CFAP251, CHEK1, CHPF, CHRM3, CHRNA5, CHST10, CHTF18, CIDEC, CKMT1A, CKMT1B, CLCN2, CLDN18, CLPB, CLSPN, CMPK2, COL6A1, COL9A3, COMTD1, CORO1A, COX20, CPAMD8, CPAP, CPVL, CRABP1, CRISPLD2, CSGALNACT1, CSPG5, CTSC, CWC27, CXCR4, CYB5R2, CYP2E1, CYP4X1, CYTH4, DCPS, DDC, DDIAS, DEGS2, DGKG, DHCR7, DHDH, DIRAS3, DKK4, DLGAP5, DOK7, DPP10, DSCC1, DUSP2, DZIP1L, E2F1, E2F2, E2F8, EAF2, EBP, EDARADD, EFCAB3, EGLN3, EGR2, EGR3, ELAPOR1, EMP3, ENO1, ENTPD1, EPHB2, EPSTI1, ERCC6L, ESCO2, ESPL1, ESRRG, ETV4, EXO1, F12, FABP1, FABP5, FADS1, FADS2, FAIM2, FAM111B, FAM124A, FAM131C, FAM162A, FAM177B, FAM222A, FAM43A, FANCI, FAR2, FASN, FBXO17, FBXW10, FDPS, FEN1, FERMT1, FGF11, FGFBP1, FGFBP2, FGFR1, FGFR4, FKBP11, FMO5, FMOD, FOXM1, FRY, FSCN1, FSTL4, FZD9, G6PD, GALNT13, GALNT18, GALNT6, GAMT, GCNT1, GDF11, GDNF, GGT6, GINS1, GINS2, GINS4, GJA1, GJB1, GLP1R, GLTPD2, GLYCTK, GMDS, GMPR, GP2, GPA33, GPER1, GPI, GPR3, GPRIN1, GPRIN3, GRIN2B, GRK5, GSDMA, GTSE1, H3C8, HAPLN3, HAS3, HAUS7, HCAR1, HJURP, HMGCS1, HMGCS2, HMGN5, HR, HRCT1, HROB, HSD17B6, HSD17B7, HTR2B, HUNK, IDH2, IDI1, IFI30, IGF2, IGFBPL1, IGSF9B, IKBIP, IL10, IL12RB2, IL1B, IL27RA, IL33, INCENP, INHA, INS-IGF2, INSIG1, ITGA10, JAM3, JAML, KATNAL1, KCNH2, KCNJ2, KCNK13, KCTD11, KCTD15, KDELR3, KHK, KIF11, KIF18B, KIF3C, KIFC1, KREMEN1, KRT13, KRT14, KRT6B, LAG3, LANCL3, LCK, LDHA, LDHD, LGALS1, LGALS2, LGR5, LIG1, LOXL1, LRP3, LRP8, LRRC3, LRRC4, LRRC45, LSP1, LSS, LTF, LYPD3, LYZ, M1AP, MAN1A1, MAP6D1, MCM10, MCM3, MCM5, MFGE8, MFSD2A, MGAM2, MIA, MKI67, MMP1, MMP3, MSRB1, MT1A, MT1F, MT1G, MT1X, MT3, MTFP1, MUC3A, MVD, MVK, MYB, MYBL2, MYCN, MYDGF, MYH15, MYL9, MYO1A, MYO7B, NCAPD3, NCAPG2, NCAPH, NDRG2, NEB, NEFL, NEFM, NELL1, NES, NF2, NFATC1, NHERF4, NID1, NIM1K, NKD1, NME1, NME4, NOD2, NPFFR1, NQO1, NR4A1, NREP, NRGN, NRM, NT5DC2, NTN1, NTRK2, NTSR1, NUDT8, NUPR2, OAS2, OAS3, OGDHL, ONECUT3, ORC1, P2RX1, PAQR4, PARD6G, PARM1, PARPBP, PARVB, PBK, PC, PCDH9, PCK1, PCLAF, PCSK9, PCYT1B, PDE4B, PDGFB, PDGFRL, PDIA4, PDK3, PDSS1, PEG10, PFKFB4, PGAM1, PGC, PGK1, PGP, PIF1, PIK3AP1, PIR, PKM, PLA2G2A, PLA2G2E, PLA2G4F, PLB1, PLEK2, PLEKHA2, PLEKHA4, PLEKHD1, PLEKHS1, PLK1, PLOD1, PLXND1, PNPLA3, POLA2, POLD3, POLE2, PON2, PON3, POP1, PPFIA4, PPP1R16B, PPP1R1B, PPP1R3G, PPP2R1B, PPP2R2C, PRADC1, PRAP1, PRDM1, PRELID3A, PROCR, PRR4, PRUNE2, PSAPL1, PTGER2, PTPRG, PTPRZ1, PTTG1, RAB43, RAC3, RAD51, RAD54L, RASA4, RASSF4, RBPMS2, RCN3, RCOR2, RECQL4, REG1A, REG3A, REG4, RFLNB, RGMA, RGS14, RGS5, RHBDL3, RIMKLA, RLBP1, RNASE1, RND2, RNF183, RRM1, RRM2, S100A16, S100A3, S100A4, S100A5, SACK1D, SAPCD2, SAXO5, SCARB1, SCD, SCD5, SCGN, SDC3, SDF2L1, SEC14L2, SEC14L4, SECTM1, SEMA3G, SEPTIN6, SERPINA1, SERPINB5, SERTAD4, SGK1, SGK2, SGO2, SH3BGRL3, SHCBP1, SHF, SHISA6, SHISA8, SIDT1, SLC12A2, SLC13A5, SLC16A10, SLC16A3, SLC17A9, SLC19A1, SLC1A2, SLC25A10, SLC26A1, SLC26A2, SLC26A9, SLC29A1, SLC2A4, SLC2A6, SLC6A12, SLC9A2, SLC9A3, SLC9A4, SLCO4C1, SLFN11, SMC2, SMIM24, SMIM3, SMPDL3A, SMYD2, SNCA, SNRNP25, SNX10, SOD3, SOWAHA, SOWAHD, SOX8, SPAG5, SPATA12, SPC24, SPC25, SPEG, SPINK4, SPTA1, ST3GAL4, ST8SIA4, STC1, STXBP6, SULT1B1, SULT1C3, SUSD4, SYNPR, TACC3, TBXAS1, TCAF2, TCF19, TCF7, TCF7L1, TEAD2, TEDC2, TENT5C, TERT, TET1, TICRR, TIMELESS, TINAG, TIPE1, TK1, TLDC2, TLE6, TM4SF5, TMEM117, TMEM171, TMEM213, TMEM229B, TMEM238L, TMEM45A, TMPRSS5, TMT1B, TNFRSF1B, TNNI2, TNS4, TONSL, TP73, TPI1, TREH, TRIL, TRIP13, TRPV4, TTPA, TTYH3, TUBA1B, TUBA1C, TUBA4A, TUBAL3, TUBB, TUBB6, TYMS, UCP2, UGT1A1, UGT1A10, UGT1A3, UGT1A4, UGT1A5, UGT1A6, UGT1A7, UGT1A8, UGT1A9, UHRF1, UNC93A, USP18, VASH2, VDR, VIL1, VMO1, WDR62, WFS1, WHRN, WNT8B, XRCC4, ZCCHC24, ZNF467, ZNF503, ZNF732, ZNF790, ZSWIM5, ZWINT
